Source: Rummagene, which extracts columns of genes from supplementary tables. Genes are given as human symbols even where the study used another organism, and not in the table's order.

Genes (10): CCL11 CCL13 CCL2 CCL22 CCL3 CCL5 GOT1 MMP2 MMP9 VEGFA
Column: v1.xml-Table_2-Unnamed_0

Paper: PMC3324628
